Paper: PMC10980723
Gene lists read by software from the paper's tables and supplementary files (Rummagene). Names were converted to human gene symbols, whatever the organism studied; row order is not kept.

Column: 41467_2024_47013_MOESM1_ESM.pdf-57-Specificity
Genes (5): CD19, TNFRSF9, CD4, CD8A, CD69

Column: 41467_2024_47013_MOESM1_ESM.pdf-58-Unnamed_0
Genes (24): B3GAT1, GAPDH, CPT1A, CD28, CD36, CD4, PFKFB4, CR2, HK2, LDHA, TNFRSF9, CD38, CD69, TNFRSF4, IDH1, CD19, SLC2A1, G6PD, CD27, VDAC1, CCR7, PTPRC, HIF1A, CS
